Source: Rummagene, which extracts columns of genes from supplementary tables. Genes are given as human symbols even where the study used another organism, and not in the table's order.

Genes (10): CD274, DDIT4, FKBP5, HMOX1, HOPX, MYL1, PGF, PTPRC, RNF135, STAT2
Column: mmc1.docx-3-Unnamed_0

Genes (8): DIO1, DIO3, FKBP5, HMOX1, PHOSPHO2, RPL34, STAT2, ZBTB16
Column: mmc1.docx-4-Unnamed_0

Paper: PMC9065719
